Gene lists read by software from the paper's tables and supplementary files (Rummagene). Names were converted to human gene symbols, whatever the organism studied; row order is not kept.

Genes (17): FANCA ATM POLE EGFR BTLA LAG3 TNFRSF1A ERAP2 NLRC5 TAPBP PTEN B2M HLA-C APC2 RFX5 HLA-A HLA-B
Column: 262_2023_Article_3581.nxml-Table_3-Gene

Genes (20): PSME3 B2M HSP90AB1 HLA-C TAP2 HLA-B HLA-A PSMB9 PSME2 ERAP1 TAPBP PDIA3 RFX5 PSMB10 TAP1 ERAP2 CALR TAPBPL CANX PSME1
Column: 262_2023_3581_MOESM1_ESM.pdf-1-Antigen_processing_presentation

Genes (13): IFNGR2 TIGIT JAK2 VSIR SOCS1 PIAS4 BTLA IFNG JAK1 CTLA4 IFNGR1 STAT1 TRIM63
Column: 262_2023_3581_MOESM1_ESM.pdf-1-Immune_checkpoints

Genes (15): WNT7B TCF12 VEGFA CXCL9 EGFR SOX2 MYC SOX11 HNF1A EFNB3 PTEN CCR4 CCR7 APC2 CXCL10
Column: 262_2023_3581_MOESM1_ESM.pdf-1-Resistance_mechanisms

Genes (9): BRCA1 ERCC2 CASP8 ATM GOSR1 FANCE POLE ADO BRCA2
Column: 262_2023_3581_MOESM1_ESM.pdf-1-DNA_damage_response

Paper: PMC10821835
